Paper: PMC4730258
Gene lists read by software from the paper's tables and supplementary files (Rummagene). Names were converted to human gene symbols, whatever the organism studied; row order is not kept.

Column: ijms-17-00011.nxml--Genes
Caption: The primers for qRT-PCR were designed by Primer Premier 5, which are listed in **Table 1**  Primer Sequences for qRT-PCRFGF21PPARGFABP4FASHSLVisfatinLPLFGFR1FGFR2KlothoCEBPACEBPBCEBPDGLUT4ADIPOQAGPAT2PLIN1FOXO1LSD1LRP6β -cateninGAPDHKLF2KLF3KLF4KLF5COUP-TF ii
Genes (23): SLC2A4 FGFR2 FOXO1 ADIPOQ CEBPA CEBPB KLF5 GAPDH LIPE KLF3 PLIN1 CEBPD PPARG FABP4 FAS KLF4 KDM1A KLF2 AGPAT2 FGFR1 FGF21 LPL LRP6
